Paper: PMC6775707
Source: Rummagene, which extracts columns of genes from supplementary tables. Genes are given as human symbols even where the study used another organism, and not in the table's order.

Column: jcav10p5355.nxml--Gene_names
Caption: Table **4**  A total of 107 potential target genes of miR-196b-5pBCO2BACH2AXLATP13A4ATP11CARAPOFALDOBALDH6A1ALDH1B1ACVR1C
Genes (16): TRIB1, TGFBR3, TBX15, ST6GAL2, TLCD4, SYNPO2, TAPT1, SPRYD4, SPTBN2, SULT2A1, TMEM220, SRD5A1, ST3GAL6, UROC1, TMEM25, SYT9

Column: jcav10p5355.nxml--Unnamed_1
Caption: Table **4**  A total of 107 potential target genes of miR-196b-5pBCO2BACH2AXLATP13A4ATP11CARAPOFALDOBALDH6A1ALDH1B1ACVR1C
Genes (16): SIGLEC1, SLC31A1, SLC46A3, RBMS3, SLC38A2, SLC35D1, RSAD2, SOCS2, SLC38A4, SLC41A2, SERPINB8, RET, SPATA18, SERPINB9, SERPINE1, SOWAHC

Column: jcav10p5355.nxml--Unnamed_2
Caption: Table **4**  A total of 107 potential target genes of miR-196b-5pBCO2BACH2AXLATP13A4ATP11CARAPOFALDOBALDH6A1ALDH1B1ACVR1C
Genes (16): PDE7B, PLIN2, NRXN1, PLCXD3, PPARGC1A, PANK1, PDGFRA, NTN4, OAS2, PALM2AKAP2, NRBF2, PAIP2B, PDE11A, PRKCB, PDE2A, PTPRD

Column: jcav10p5355.nxml--Unnamed_3
Caption: Table **4**  A total of 107 potential target genes of miR-196b-5pBCO2BACH2AXLATP13A4ATP11CARAPOFALDOBALDH6A1ALDH1B1ACVR1C
Genes (16): KLF11, MBL2, LPIN2, KMO, MBNL2, MTTP, MMAA, KLHL15, MASP1, INHBC, NFAM1, IL6ST, NAALADL2, MCC, MEGF10, INMT

Column: jcav10p5355.nxml--Unnamed_4
Caption: Table **4**  A total of 107 potential target genes of miR-196b-5pBCO2BACH2AXLATP13A4ATP11CARAPOFALDOBALDH6A1ALDH1B1ACVR1C
Genes (16): GYS2, ESR1, IGFBP3, FOXO1, FOS, FRMD4B, DPYD, TENT5A, HAAO, MIDEAS, IGF1, EDNRB, GJB2, EPB41L4B, EPM2A, FREM2

Column: jcav10p5355.nxml--Unnamed_5
Caption: Table **4**  A total of 107 potential target genes of miR-196b-5pBCO2BACH2AXLATP13A4ATP11CARAPOFALDOBALDH6A1ALDH1B1ACVR1C
Genes (16): CHRM2, DLGAP2, DMD, CPEB3, CTBS, CBFA2T3, COBLL1, BMPER, CD302, CD300E, CPN2, CDH19, CCL23, CXCL12, CR1, COLEC11

Column: jcav10p5355.nxml--Unnamed_6
Caption: Table **4**  A total of 107 potential target genes of miR-196b-5pBCO2BACH2AXLATP13A4ATP11CARAPOFALDOBALDH6A1ALDH1B1ACVR1C
Genes (11): AXL, ALDH6A1, BCO2, BACH2, ALDH1B1, APOF, ATP11C, ATP13A4, AR, ACVR1C, ALDOB
